Paper: PMC11162478
Gene lists read by software from the paper's tables and supplementary files (Rummagene). Names were converted to human gene symbols, whatever the organism studied; row order is not kept.

Column: 41598_2024_Article_63778.nxml-Table_2-Target
Genes (5): PTK2, KDR, ERBB2, PRKCZ, EGFR

Column: 41598_2024_63778_MOESM5_ESM.docx-0-Common_name
Genes (25): PRKCZ, SCN9A, MAOA, TSPO, ABCG2, PTK2, MAOB, MMP2, NTRK3, VCP, AKR1B1, NTRK2, PTGS2, NOS2, KCNH2, CRHR1, ERBB2, KDR, BRAF, MDM2, NTRK1, AKR1C3, MMP9, EGFR, GRM2
